Source: Rummagene, which extracts columns of genes from supplementary tables. Genes are given as human symbols even where the study used another organism, and not in the table's order.

Genes (51): ACLY, ARG1, ASS1, ATP5F1A, CAMK2D, CCT4, CIRBP, CKMT1B, DDX5, DLAT, DNAJA3, EEF1A2, EEF1B2, EEF1G, EIF2S1, EIF2S3, EIF5A, FASN, FBL, G3BP1, HNRNPC, HPRT1, HSP90AA1, LDHA, NAP1L1, NONO, NUCLEOLIN, NUDT21, OAT, PAICS, PARK7, PDHB, PDIA6, PGAM1, PHGDH, PKM, PRDX1, PSMA5, PSMA7, RARS1, RPL11, RPL26, RPS13, RPS21, S100A7, SERBP1, SF3B2, SHMT1, SNRPD3, TCP1, TPI1
Column: ijms-26-06832.nxml-Table_1-Unnamed_0

Genes (51): ACLY, ARG1, ASS1, ATP5F1A, CAMK2D, CCT4, CIRBP, CKMT1B, DDX5, DLAT, DNAJA3, EEF1A2, EEF1B2, EEF1G, EIF2S1, EIF2S3, EIF5A, FASN, FBL, G3BP1, HNRNPC, HPRT1, LDHA, NAP1L1, NONO, NUCLEOLIN, NUDT21, OAT, PAICS, PARK7, PDHB, PDIA6, PGAM1, PHGDH, PKM, PRDX1, PSMA5, PSMA7, RARS1, RPL11, RPL26, RPS13, RPS21, S100A7, SERBP1, SERPINH1, SF3B2, SHMT1, SNRPD3, TCP1, TPI1
Column: ijms-26-06832.nxml-Table_1-Gene_Stable_ID

Paper: PMC12294820
